Paper: PMC9450381
Source: Rummagene, which extracts columns of genes from supplementary tables. Genes are given as human symbols even where the study used another organism, and not in the table's order.

Column: 12974_2022_2583_MOESM1_ESM.docx-1-Unnamed_0
Caption: to a 50 ml conical tube and 9 ml pre-warmed RPMI-medium (RPMI (Sigma Aldrich), **1**  Additional file 1: Table S1. Antibodies used for flow cytometric analysis of PBMC. Table S2. Tabular results for OLINK™ target 48-cytokine screening. Significance testing was performed using Wilcoxon’s paired rank-sum test
Genes (44): MMP12, IL7, IL18, CSF1, IL2, CCL13, TSLP, TGFA, IL17F, TNFSF12, CCL3, CXCL12, CCL19, TNF, CCL11, VEGFA, CCL4, LTA, CCL8, CXCL10, EGF, OLR1, OSM, CCL7, IFNG, IL27, CCL2, IL6, IL17C, MMP1, CSF3, IL10, IL4, IL15, IL13, CXCL9, CSF2, CXCL8, HGF, IL17A, IL33, TNFSF10, CXCL11, FLT3LG
